Paper: PMC8071806
Source: Rummagene, which extracts columns of genes from supplementary tables. Genes are given as human symbols even where the study used another organism, and not in the table's order.

Column: 41467_2021_22386_MOESM4_ESM.xlsx-PBS_analysis-Unnamed_10
Genes (51): PGP DNAJC30 EVA1B CTXN1 ERLN IGFBP3 CDK16 CDX4 ARL6IP4 ARL4C AMT POP7 PRAF2 AZU1 SLC51B IL18 KLHDC9 ARMCX5 SPEM2 CHCHD1 WDR45 SAMD10 TRAPPC1 TGIF2LX MOSPD3 CPLX3 BLOC1S3 TRAPPC2 GPR150 CCL16 LENEP BRICD5 TAF9B ACADS POLR1D LY6G6C NDUFAF3 MARS2 OARD1 NDUFA1 MPV17L2 ACTL7A LRRC3 U2AF1L4 KRTCAP3 NEURL2 MLST8 RIPK3 NUDT16L1 HES6 ZNF581
